Paper: PMC4072696
Gene lists read by software from the paper's tables and supplementary files (Rummagene). Names were converted to human gene symbols, whatever the organism studied; row order is not kept.

Column: pone.0100806.s010.xlsx-Supplementary_Table_S8-Unnamed_1
Caption: Deregulated Type II-A incoherent FFLs, predicted by IntegraMiR. (XLSX)  Click here for additional data file
Genes (8): E2F1 ETS1 MYC MYCN NKX2-5 SMAD3 TF TP53

Column: pone.0100806.s010.xlsx-Supplementary_Table_S8-Unnamed_2
Caption: Deregulated Type II-A incoherent FFLs, predicted by IntegraMiR. (XLSX)  Click here for additional data file
Genes (155): ABCC1 ABCE1 ABL1 ACAT1 ARF5 ASNS ATP1B3 ATP5IF1 BBC3 BCL11B BRCA1 BTG1 CASP1 CASP8 CAV1 CCNB1 CCND3 CCT3 CCT5 CDH4 CDKN2A CDT1 CHMP4C CKS2 COL1A2 CRABP2 CSRP2 CTNNA2 CUL1 CXCL12 DDX21 DDX5 DKC1 DSC3 DUSP2 E2F1 E2F2 E2F3 EEF1A1 EEF1B2 EEF1D EEF2 EGFR EIF4A1 EIF4B EIF4E ENO1 EPHA2 EPRS1 EXOSC5 FASN FBL FBN2 FGFR3 FKBP4 FOSL1 G0S2 GAMT GCNT1 GFER GPI GTF2F2 HDGF HK2 HLCS HMGA1 HMOX2 HOXB3 HOXB5 HSPA8 HSPD1 IGF1R IKBKE IL33R IMPA2 IMPDH1 IMPDH2 IREB2 ITPKB KIR3DL1 LARS1 MAD2L1 MAP4 MCM4 MCM7 MEST METAP2 MITF MMP16 MNT MSH2 MTHFD2 MXI1 NBN NCKAP1 NEB NES NME1 NMI NOAZFP NPM1 NUP155 ODC1 PA2G4 PAEP PAX3 PDCD11 PES1 PLOD1 POLD1 PPAT PSMB1 PSPH PTHLH PTMA PTN PUM3 RAN RPIA RPL13 RPL19 RPL22 RPL27A RPL4 RPL6 RPS18 RPS6KA2 RYBP SARDH SCN3B SERPINE1 SFN SLC25A19 SLC25A4 SLC6A1 SNRPD2 SNRPD3 SP1 SREBF1 SRM SRPK1 SYNGR1 TDP1 TFAM TFRC THRA TP53 TP63 TXNRD1 VDAC1 VRK1 WDR12 XRCC3 YWHAE ZNF239

Column: pone.0100806.s012.xlsx-Supplementary_Table_S10-Unnamed_1
Caption: number of deregulated Type I and Type II FFLs, which we list in Tables S5–**S10**  Deregulated Type II-B incoherent FFLs, predicted by IntegraMiR. (XLSX)  Click here for additional data file
Genes (6): MYC NFKB1 SNAI2 TF TP53 ZEB1

Column: pone.0100806.s012.xlsx-Supplementary_Table_S10-Unnamed_2
Caption: number of deregulated Type I and Type II FFLs, which we list in Tables S5–**S10**  Deregulated Type II-B incoherent FFLs, predicted by IntegraMiR. (XLSX)  Click here for additional data file
Genes (74): AKT2 ALDH9A1 ANXA4 APP AQP1 B3GALT1 BDNF CALD1 CANX CASP1 CAV1 CCND1 CCNG2 CD151 CD47 CDH1 CDKN1B CDKN2B CEBPA CHEK1 COL1A1 COL1A2 COL3A1 COL6A3 CPD CTSB DNTT EDN1 F2R FADS2 FBLN5 FCGRT FZD1 GADD45G GAS1 GM2A GPC1 HIVEP2 ID3 IGF2R IL1RAP ILK JPH2 LAMP1 LOX MCC MYC NCAM1 NDRG1 NMT1 PAK2 PDGFB PDGFRA PDGFRB PLD1 PTPA PTPN1 PTPRN ROCK1 SDCBP SPARC SYNJ1 THBS1 THY1 TIMP2 TPM1 UBE2L3 VAMP3 VHL WFS1 YME1L1 ZEB1 ZFP36L1 ZXDB

Column: pone.0100806.s011.xlsx-Supplementary_Table_S9-Unnamed_1
Caption: Deregulated Type II-B coherent FFLs, predicted by IntegraMiR. (XLSX)  Click here for additional data file
Genes (6): E2F1 MYC MYCN SMAD3 TF TP53

Column: pone.0100806.s011.xlsx-Supplementary_Table_S9-Unnamed_2
Caption: Deregulated Type II-B coherent FFLs, predicted by IntegraMiR. (XLSX)  Click here for additional data file
Genes (97): AKT1 AKT2 ALDH9A1 ANXA4 ANXA6 APP AQP1 BDNF BRD2 CALD1 CANX CASP1 CAST CAV1 CAVIN3 CCND1 CCNG2 CD151 CD47 CDH2 CDKN1B CDKN2B COL1A1 COL1A2 COL3A1 COL6A3 CPD CTBS CTSB DDIT3 DDX5 DNTT EDN1 ERBB2 F2R FADS2 FBLN5 FCGRT FN1 FZD1 GAS1 GM2A HIVEP2 HSP90AB1 IFIT1 IGF2R IL1RAP IL6 ILK INHBA IRF3 IRF7 ITM2B JPH2 KLF7 LAMP1 LOX LXN MCC MT1A MYC MYO1B NCAM1 NDRG1 NDRG2 NMT1 PAK2 PDGFB PDGFRA PDGFRB PLA1A PLD1 PLS3 PPP2R5E PRKN PTPA PTPN1 PTPRN ROCK1 SDCBP SELENOP SERPINB1 SLC11A1 SPARC SYNJ1 THBS1 THY1 TIMP2 TMSB4X TPM1 UBE2L3 VAMP3 VHL WFS1 YME1L1 ZFP36L1 ZXDB

Column: pone.0100806.s008.xlsx-Supplementary_Table_S6-Unnamed_1
Caption: Deregulated Type I incoherent FFLs, predicted by IntegraMiR. (XLSX)  Click here for additional data file
Genes (30): AR CEBPA CUX1 E2F1 EGR1 GATA1 GATA2 GATA3 GATA4 GATA6 GLI2 HES1 LEF1 MITF MYB MYC MYCN NFKB1 NR3C1 POU2F1 RUNX2 SMAD3 SNAI2 SP1 SREBF1 SRF TF TP53 USF1 ZEB1

Column: pone.0100806.s008.xlsx-Supplementary_Table_S6-Unnamed_2
Caption: Deregulated Type I incoherent FFLs, predicted by IntegraMiR. (XLSX)  Click here for additional data file
Genes (127): ABCA2 ACP5 AKT1 AKT2 ALB ALDH9A1 ANXA4 ANXA6 APP AQP1 ASCL1 B3GALT1 BDNF BRD2 CALD1 CANX CASP1 CAST CAV1 CCND1 CCNG2 CD151 CD1D CD47 CD48 CDH1 CDH2 CDKN1B CDKN2B CEBPA CHEK1 COL1A1 COL1A2 COL3A1 COL6A3 CPD CTBS CTSB CXCL1 CXCL8 CYP19A1 DDX5 DKK1 DNTT EDN1 EPO ERBB2 F2R FADS2 FBLN5 FCGRT FMO3 FN1 FOS FTH1 FZD1 GAS1 GDI1 GM2A GPC1 HIVEP2 HSP90AB1 ID2 IFIT1 IGF2R IGFBP5 IL1RAP IL6 INHBA IRAG2 IRF3 IRF7 ITM2B JPH2 LAMP1 LIMS1 LOX LXN MAN2B1 MCC MITF MLXIPL MYC MYO1B NCAM1 NDRG1 NDRG2 NMT1 NPPB PAK2 PDGFB PDGFRA PDGFRB PLA1A PLD1 PLS3 POMC PPP2R5E PRKN PTPA PTPN1 PTPRN ROCK1 SCTR SDCBP SELENOP SERPINB1 SERPINB5 SLC11A1 SPARC SUCLA2 SYNJ1 TERT THBS1 THY1 TIMP2 TMSB4X TPM1 UBE2L3 VAMP3 VEGFD VHL WFS1 YME1L1 ZEB1 ZFP36L1 ZXDB

Column: pone.0100806.s009.xlsx-Supplementary_Table_S7-Unnamed_1
Caption: Deregulated Type II-A coherent FFLs, predicted by IntegraMiR. (XLSX)  Click here for additional data file
Genes (7): GATA3 MYC NFKB1 SNAI2 TF TP53 YY1

Column: pone.0100806.s009.xlsx-Supplementary_Table_S7-Unnamed_2
Caption: Deregulated Type II-A coherent FFLs, predicted by IntegraMiR. (XLSX)  Click here for additional data file
Genes (115): ABCE1 ABL1 AKAP1 ARF5 ATP1B3 BBC3 BCL11B BRCA1 BTG1 CASP1 CBX5 CCKBR CCND3 CCT3 CCT6A CDK4 CDKN2A CHMP4C CTPS1 CXCL12 DDX21 DDX54 DSC3 DUSP2 E2F1 E2F2 E2F3 EEF1A1 EIF4B EIF5A EPHA2 ESRRA FASN FBN2 FGFR3 FKBP4 FOSL1 GCNT1 GDF15 HDGF HK2 HLCS HMGA1 HMOX2 HOXB3 HOXB5 IDH2 IFNG IKBKE IL12B IL33R IMPA2 IMPDH1 IREB2 ITPKB LTA4H MAP4 MEST METAP2 MITF MMP16 MNT MTHFD2 MXI1 MYBBP1A NCKAP1 NME2 NMI NOLC1 NR3C1 NUDC PA2G4 PAEP PAX3 PDCD11 PES1 PFKM PPAT PPIF PREP PSPH PTMA PTN RAN RPIA RPL13 RPL22 RPL27A RPL30 RPS6KA2 RYBP SARDH SERPINE1 SLC20A1 SLC25A4 SLC2A1 SLC6A1 SNRPD2 SNRPD3 SREBF1 SYNGR1 TDP1 TERT TFRC TGFBR3 THRA TNF TP53 TP63 TP73 TXNRD1 VDAC1 YBX3 YWHAE ZEB1

Column: pone.0100806.s006.xlsx-Supplementary_Table_S4-Unnamed_0
Caption: the initial MHT step based on single gene analysis. We list these TFs in **Table S4**  Differentially expressed mRNAs (TFs), obtained by GSEA, with MHT FDR-adjusted P values and GSEA FDR-adjusted P values . (XLSX)  Click here for additional data file
Genes (38): ALX4 CDC5L E2F1 E4F1 ELK1 ELSPBP1 ETV4 FOXN1 GATA1 GATA6 HNF1A HOXA3 HOXA4 HSF1 IKZF1 IL6 MZF1 NFE2L2 NKX3-1 NKX6-1 NRF1 ONECUT1 PAX5 PBX1 PLAU POU1F1 RORA SMAD1 SMAD3 SREBF1 SRF STAT1 TBP TF TGIF1 UBP1 YY1 ZBTB14

Column: pone.0100806.s013.xlsx-Supplementary_Table_11-Unnamed_1
Caption: deregulated miRNA-target interactions that could potentially form Type III loops, which we list in **Table S11**  Deregulated miRNA-target interactions, associated with the TGF-, Wnt, Prostate Cancer, and Adherens Junction KEGG Pathways, which can be potentially used to construct Type III loops. (XLSX)  Click here for additional data file
Genes (319): ACP1 ACTB ACTG1 ACTN1 ACTN2 ACTN4 ACVR1 ACVR2A ACVR2B ACVRL1 AFDN AKT1 AKT2 AKT3 AMH AMHR2 APC APC2 AR ARAF ATF4 AXIN1 AXIN2 BAD BAIAP2 BCL2 BMP2 BMP4 BMP5 BMP6 BMP7 BMP8A BMP8B BMPR1A BMPR1B BMPR2 BRAF BTRC CACYBP CAMK2A CAMK2B CAMK2D CAMK2G CASP9 CCND1 CCND2 CCND3 CCNE1 CCNE2 CDC42 CDH1 CDK2 CDKN1A CDKN1B CDKN2B CER1 CHP2 CHRD CHUK CREB1 CREB3 CREB3L1 CREB3L2 CREB3L3 CREB3L4 CREB5 CREBBP CSNK1A1 CSNK1A1L CSNK1E CSNK2A1 CSNK2A2 CTBP1 CTBP2 CTNNA1 CTNNA2 CTNNA3 CTNNB1 CTNNBIP1 CTNND1 CUL1 CXXC4 DAAM1 DAAM2 DCN DKK1 DKK2 DVL1 DVL2 DVL3 E2F1 E2F2 E2F3 E2F4 E2F5 EGF EGFR EP300 ERBB2 FARP2 FBXW11 FER FGFR1 FGFR2 FOSL1 FOXO1 FRAT1 FRAT2 FST FYN FZD1 FZD10 FZD2 FZD3 FZD4 FZD5 FZD6 FZD7 FZD8 FZD9 GDF5 GDF6 GRB2 GSK3B HRAS HSP90AA1 HSP90AB1 HSP90B1 ID1 ID2 ID3 ID4 IFNG IGF1 IGF1R IKBKB IKBKG INHBA INHBB INHBC INHBE INSR IQGAP1 JUN KLK3 KRAS LEF1 LEFTY1 LEFTY2 LMO7 LRP5 LRP6 LTBP1 MAP2K1 MAP2K2 MAP3K7 MAPK1 MAPK10 MAPK3 MAPK8 MAPK9 MDM2 MET MMP7 MYC NECTIN1 NECTIN2 NECTIN4 NFAT5 NFATC1 NFATC2 NFATC3 NFATC4 NFKB1 NFKBIA NKD1 NKD2 NKX3-1 NLK NODAL NOG NRAS PDGFB PDGFC PDGFD PDGFRA PDGFRB PDPK1 PIK3CA PIK3CD PIK3CG PIK3R1 PIK3R2 PIK3R3 PIK3R5 PITX2 PLCB1 PLCB2 PLCB4 PORCN PPARD PPP2CA PPP2CB PPP2R1A PPP2R1B PPP2R5A PPP2R5B PPP2R5C PPP2R5D PPP2R5E PPP3CA PPP3CB PPP3CC PPP3R2 PRICKLE1 PRICKLE2 PRKACA PRKACB PRKACG PRKCA PRKCG PRKX PSEN1 PTEN PTPN1 PTPN6 PTPRB PTPRF PTPRJ PTPRM RAC1 RAC2 RAC3 RAF1 RB1 RBL1 RBL2 RBX1 RHOA ROCK1 ROCK2 RPS6KB1 RPS6KB2 RUVBL1 SENP2 SFRP1 SFRP2 SFRP4 SFRP5 SIAH1 SKP1 SMAD1 SMAD2 SMAD3 SMAD4 SMAD5 SMAD6 SMAD7 SMAD9 SMURF1 SMURF2 SNAI1 SNAI2 SORBS1 SOS2 SOX17 SP1 SRC SRD5A2 SSX2IP TBL1X TBL1XR1 TBL1Y TCF7 TCF7L1 TCF7L2 TFDP1 TGFA TGFB1 TGFB2 TGFB3 TGFBR1 TGFBR2 THBS1 THBS2 THBS3 THBS4 TJP1 TNF TP53 VANGL1 VCL WASF1 WASF2 WASF3 WASL WIF1 WNT1 WNT10A WNT10B WNT11 WNT16 WNT2 WNT2B WNT3 WNT3A WNT4 WNT5A WNT5B WNT6 WNT7A WNT7B WNT8A WNT8B WNT9A WNT9B YES1 ZFYVE16 ZFYVE9

Column: pone.0100806.s004.xlsx-Supplementary_Table_S2-Unnamed_0
Caption: fold change – see Tables S1 & S2. The gene list we provide in **Table S2**  Differentially expressed mRNAs, obtained by MHT, with FDR-adjusted P values and fold changes , for overexpressed mRNAs, and , for repressed mRNAs. (XLSX)  Click here for additional data file
Genes (161): ABCC4 ACSM1 ACSS3 ACTG2 ADD3 ADGRF1 AKAP7 ALDH1A2 AMACR AMY2B ANGPT1 ANKRD34B ANO5 ANPEP ANXA1 AOX1 ARHGAP32 ARHGEF26 ARHGEF38 ARMCX1 ASPN ATP8B4 ATRNL1 AZGP1 B3GALT2 C12orf75 C4B CACNA1D CACNA2D1 CCDC68 CD177 CD38 CDK19 CFL2 CHRDL1 COL1A1 CRISP3 CSRP1 CXCL13 CYP27A1 CYP3A5 DAPK1 DNAH5 DNASE2B DPT DPYS DSC3 EAF2 EDNRB ELAVL2 ENTPD5 EPHA5 ERG EYA1 F2R F5 FADS2 FAM117B FDXACB1 FLRT3 FOLH1 GCNT1 GCNT2 GDF15 GJA1 GOLM1 GRPR GSTM3 H1-1 HSPB8 IMPDH2 KRT15 KRT23 KRT5 L3MBTL4 LBH LIX1 LRCH2 LRRN1 LSAMP LUZP2 MACIR MAOA MME MPPED2 MSMB MSMO1 MT1G MT1M MYC MYL9 MYO6 MYOCD NAALADL2 NCAPD3 NEFH NETO2 NIPAL3 NRK NTN4 OGN OLFM4 OR51E2 ORM2 P3H2 PAK1IP1 PAK3 PCDHB8 PCP4 PGM5 PI15 PLA1A PLA2G7 PLN PPP1R3C PRDM5 PRKG2 PRR16 RALGAPA2 RND3 RRM2 SCN7A SEMA3D SERPINA3 SFRP4 SGCE SLC14A1 SLC15A2 SLC18A2 SLC22A3 SLC2A5 SLITRK6 SNAI2 SPATA6 SPOCK3 SPON2 SPP1 SRD5A2 STAC STARD4 STX19 TAGLN TARP TCEAL2 TDRD1 TGFB3 THBS4 TMEM14C TMEM45B TNFRSF19 TOP2A TP63 TRIB1 TRIM36 TSC22D3 TSPAN13 TUBA4A UGT2B4 VSNL1 WIF1 ZNF483

Column: pone.0100806.s007.xlsx-Supplementary_Table_S5-Unnamed_1
Caption: large number of deregulated Type I and Type II FFLs, which we list in **Tables S5**  Deregulated Type I coherent FFLs, predicted by IntegraMiR. (XLSX)  Click here for additional data file
Genes (46): AR BRCA1 CEBPA CREB1 CUX1 E2F1 EGR1 ELF1 ELK1 ETS1 ETV4 GATA1 GATA2 GATA3 GATA6 HMGA1 HNF4A LEF1 MAF MAX MEF2C MITF MYB MYC MYCN NFE2L2 NFKB1 NKX2-5 NR3C1 NRF1 PAX5 PAX6 POU2F1 RARG RUNX2 SMAD3 SNAI2 SP1 SP2 SREBF1 STAT1 TF TP53 USF1 USF2 YY1

Column: pone.0100806.s007.xlsx-Supplementary_Table_S5-Unnamed_2
Caption: large number of deregulated Type I and Type II FFLs, which we list in **Tables S5**  Deregulated Type I coherent FFLs, predicted by IntegraMiR. (XLSX)  Click here for additional data file
Genes (334): ABCA2 ABCC1 ABCE1 ABCG5 ABCG8 ABL1 ACACB ACAT1 ACVR2A ADA ADAM23 AFP AK3 AKAP1 ANGPT2 APEX1 APOBEC3G APOC3 APOE ARF5 ARHGDIB ASNS ATP1B1 ATP1B3 ATP2A2 ATP5IF1 ATR ATXN3 AURKA B4GALT1 B4GALT5 BACE1 BBC3 BCL11B BCL2L1 BEST1 BIRC7 BRCA1 BSG BTG1 CAD CAPNS1 CASP1 CASP8 CAV1 CBS CBX3 CBX5 CCKBR CCNA2 CCNB1 CCND1 CCND3 CCT3 CCT5 CCT6A CDH4 CDK2 CDK4 CDKN1B CDKN2A CDT1 CHMP4C CKS2 COL10A1 COL1A1 COL1A2 COP1 CREB1 CSNK1A1 CSRP2 CTNNA2 CTNNAL1 CTPS1 CTSK CUL1 CXCL12 CYP17A1 CYP27A1 CYP2B6 CYP3A4 CYP3A7 CYP4B1 DBH DCT DDB1 DDX10 DDX21 DDX5 DDX50 DDX54 DKC1 DSC3 DUSP2 E2F1 E2F2 E2F3 EEF1A1 EEF1D EEF2 EGFR EGR2 EIF2B1 EIF4A1 EIF4B EIF4E EIF5A ELF4 ENO1 EPHA2 EPRS1 ERVW-1 ESRRA EXOSC5 F11 FASLG FASN FBL FBN2 FCAR FGFR3 FGFR4 FHL2 FKBP4 FN1 FOS FOSL1 FTH1 G0S2 GART GCLC GCNT1 GDF15 GFER GJA1 GK GLI1 GNRHR GP6 GPI GPX2 GTF2F2 GTPBP4 HDGF HK2 HLCS HMGA1 HMOX2 HNF1A HNF4A HOXB3 HOXB4 HOXB5 HPSE HSD17B1 HSPA8 HSPD1 ID2 IDH2 IFNB1 IFNG IGF1R IKBKE IL10 IL12B IL2 IL33R IL5 IL6ST IMP4 IMPA2 IMPDH1 IREB2 ITGB7 ITGB8 ITPKB KDR KIR3DL1 KLK3 KLRC1 LARS1 LAT LDHA LDHB LIPC LPIN1 LPL LTA4H LTF MAD2L1 MAOB MAP4 MCM4 MCM7 MEST MET METAP2 MITF MMP16 MNT MS4A2 MSH2 MTHFD2 MXI1 MYBBP1A MYC NBN NCKAP1 NEB NES NKX2-1 NKX3-1 NME1 NME2 NOAZFP NOLC1 NOS1 NOS3 NPM1 NPPA NR1I2 NR3C1 NUCLEOLIN NUDC NUP155 OGN PA2G4 PAEP PAX3 PDCD11 PES1 PFKM PHB1 PHOX2A PIM1 PLOD1 PODXL POLA1 POLD1 POLD2 POLE2 POLR1A POLR2H PPARG PPAT PPIF PROZ PRPH PSMB1 PSPH PTGS2 PTHLH PTMA PTN PTP4A3 PTPRZ1 PUM3 RAN REN RNASE2 RPIA RPL13 RPL22 RPL27A RPS4X RPS6KA2 RYBP SARDH SCARB1 SCN3B SELENOP SERPINE1 SFN SFTPB SIRT1 SLC11A1 SLC19A3 SLC20A1 SLC22A1 SLC25A1 SLC25A19 SLC25A3 SLC25A4 SLC28A1 SLC2A1 SLC2A4 SLC39A1 SLC46A1 SLC6A1 SNRPD2 SNRPD3 SOX3 SP1 SPP1 SPRR1B SREBF1 SRPK1 STAR SULT1A1 SYNGR1 TDP1 TERT TFAM TFDP1 TFF2 TFRC TGFBR3 THRA TLR2 TNF TNFRSF11B TOP1 TP53 TP63 TP73 TRH TRHR TXNRD1 TYR UCHL1 VAMP2 VCAN VDAC1 VRK1 WARS1 WDR12 WDR3 WT1 XRCC3 YBX1 YWHAE ZEB1 ZNF106 ZNF239

Column: pone.0100806.s014.xlsx-Supplementary_Table_S12-Unnamed_1
Caption: In **Table S12**  Co-targeting miRNA-TF pairs, extracted from the deregulated FFLs in Tables S5–S10, categorized by their interaction type. (XLSX)  Click here for additional data file
Genes (51): AR BRCA1 CEBPA CREB1 CUX1 E2F1 EGR1 ELF1 ELK1 ETS1 ETV4 GATA1 GATA2 GATA3 GATA4 GATA6 GLI2 HES1 HMGA1 HNF4A LEF1 MAF MAX MEF2C MITF MYB MYC MYCN NFE2L2 NFKB1 NKX2-5 NR3C1 NRF1 PAX5 PAX6 POU2F1 RARG RUNX2 SMAD3 SNAI2 SP1 SP2 SREBF1 SRF STAT1 TF TP53 USF1 USF2 YY1 ZEB1
